Paper: PMC12333266
Source: Rummagene, which extracts columns of genes from supplementary tables. Genes are given as human symbols even where the study used another organism, and not in the table's order.

Column: 13075_2025_Article_3628.nxml-Table_3-Gene
Genes (20): HSF5, PAMR1, MYO5A, CIAO3, COL21A1, EPHA5, MSI2, URAD, LCE3C, KYNU, DLG5, LOXL2, TNN, PLEKHG1, MYH10, RGS6, ADH4, CELF4, TBC1D22A, SERINC5

Column: 13075_2025_Article_3628.nxml-Table_4-Gene
Genes (18): TEC, PTPRN2, SHANK2, SLC1A1, LTF, PRG2, LHPP, WNK1, ALLC, RHOJ, MRI1, MYOM2, NEDD1, HOPX, NPHP4, HLA-DRB1, NPAS3, PLEKHA1
